Gene lists read by software from the paper's tables and supplementary files (Rummagene). Names were converted to human gene symbols, whatever the organism studied; row order is not kept.

Genes (39): CA4, CA6, CAV3, CD36, CDYL2, FFAR1, FTO, GHRL, GNAT3, INTS4, KCNJ5, LEPR, MTCH2, OPRM1, OR11H7, OR7D4, OXTR, POMC, RGS6, SCNN1D, SRPK2, TAS1R1, TAS1R2, TAS1R3, TAS2R1, TAS2R13, TAS2R16, TAS2R19, TAS2R3, TAS2R31, TAS2R38, TAS2R39, TAS2R4, TAS2R60, TAS2R9, TRPA1, TRPM5, TRPM8, TRPV1
Column: Table_2.docx-0-Gene
Caption: = 64, followed by articles on the impact of polymorphisms on sweet (n = **2**)  Click here for additional data file

Genes (21): GSDME, OBP2A, PDSS2, PRH1-TAS2R14, TAS1R1, TAS1R2, TAS2R14, TAS2R16, TAS2R19, TAS2R20, TAS2R3, TAS2R30, TAS2R42, TAS2R43, TAS2R45, TAS2R46, TAS2R50, TAS2R8, TATDN2, TRPV1, ZNF804B
Column: Table_1.docx-0-Gene; Table_3.docx-1-DFNA5
Caption: taste recognition. Genetic variants with only one or no confirmed associations are presented in **Supplementary Tables 1**  Click here for additional data file

Genes (14): ADIPOQ, ANKK1, DRD2, FGF21, GNAT3, LEP, LEPR, NPY1R, NPY2R, OPRM1, OXTR, SLC2A2, TAS1R1, TRPV1
Column: Table_1.docx-1-SWEET_TASTE
Caption: taste recognition. Genetic variants with only one or no confirmed associations are presented in **Supplementary Tables 1**  Click here for additional data file

Genes (12): ADRB3, AGT, APOA2, BPNT1, CNR1, CNTN5, FGF21, OPRM1, OXTR, RGS6, SH2B1, TAS2R38
Column: Table_1.docx-2-FAT_TASTE
Caption: taste recognition. Genetic variants with only one or no confirmed associations are presented in **Supplementary Tables 1**  Click here for additional data file

Genes (6): CA6, TAS2R19, TAS2R38, TAS2R4, TAS2R5, TAS2R9
Column: Table_3.docx-0-Gene
Caption: 4 – 6 include all findings for umami, salty and sour taste modalities, respectively. **Supplementary Tables 3**  Click here for additional data file

Genes (27): CA4, CA6, CD36, CDYL2, FFAR1, GNAT3, INTS4, KCNJ5, OR11H7, OR7D4, SCNN1D, SRPK2, TAS1R1, TAS1R2, TAS1R3, TAS2R1, TAS2R13, TAS2R16, TAS2R19, TAS2R3, TAS2R39, TAS2R4, TAS2R60, TRPA1, TRPM5, TRPM8, TRPV1
Column: Table_3.docx-2-Gene
Caption: 4 – 6 include all findings for umami, salty and sour taste modalities, respectively. **Supplementary Tables 3**  Click here for additional data file

Genes (13): ANKK1, DRD2, FGF21, GNAT3, LEP, LEPR, NPY1R, NPY2R, OPRM1, OXTR, SLC2A2, TAS1R1, TRPV1
Column: Table_3.docx-4-ADIPOQ
Caption: 4 – 6 include all findings for umami, salty and sour taste modalities, respectively. **Supplementary Tables 3**  Click here for additional data file

Genes (11): AGT, APOA2, BPNT1, CNR1, CNTN5, FGF21, OPRM1, OXTR, RGS6, SH2B1, TAS2R38
Column: Table_3.docx-7-ADRB3
Caption: 4 – 6 include all findings for umami, salty and sour taste modalities, respectively. **Supplementary Tables 3**  Click here for additional data file

Genes (12): CAV3, CD36, FTO, GHRL, LEPR, MTCH2, OPRM1, OXTR, POMC, RGS6, TAS2R38, TRPV1
Column: Table_3.docx-8-Gene
Caption: 4 – 6 include all findings for umami, salty and sour taste modalities, respectively. **Supplementary Tables 3**  Click here for additional data file

Genes (5): CA6, SCNN1B, TAS1R1, TAS2R38, TRPV1
Column: Table_3.docx-11-Gene
Caption: 4 – 6 include all findings for umami, salty and sour taste modalities, respectively. **Supplementary Tables 3**  Click here for additional data file

Paper: PMC6930899
